Paper: PMC8653576
Gene lists read by software from the paper's tables and supplementary files (Rummagene). Names were converted to human gene symbols, whatever the organism studied; row order is not kept.

Column: nihms-1735756.nxml--Transporters_and_enzymes
Caption: conjugates also inhibit CYPs [83,84] and transporters including OATPs, MRP2 [81,85] as shown in **Table 3**  Transporters and metabolic enzymes inhibition (IC50, μM) by ChrysinaOATP1A2OATP1B1OATP1B3OATP2B1BCRPMPR2CYP2C9CYP2C19
Genes (7): ABCG2 CYP2C19 CYP2C9 SLCO1A2 SLCO1B1 SLCO1B3 SLCO2B1
